Gene lists read by software from the paper's tables and supplementary files (Rummagene). Names were converted to human gene symbols, whatever the organism studied; row order is not kept.

Genes (8): GPER1, IL1RN, IL27, OCA2, RBM20, SLC8A1, SOCS1, TLR5
Column: 13018_2021_Article_2280.nxml--Gene_symbol
Caption: centrality degree of each node. Genes with a high degree centrality included toll-like receptor (TLR**4**)  Top 10 genes with the highest centrality degree in the PPI network. Centrality degree was calculated by the CentiScaPe plug-in, and one cluster was identified by MCODE analysis with threshold k-core = 5TLR4MMP9MPOCAMPRETNTLR5CEACAM8CD86LCN2IL1RN

Genes (10): CAMP, CD86, CEACAM8, IL1RN, LCN2, MMP9, MPO, RETN, TLR4, TLR5
Column: 13018_2021_Article_2280.nxml--Gene

Genes (12): CAMP, GPER1, IL1RN, IL27, MMP9, MPO, RBM20, RETN, SLC8A1, SOCS1, TLR4, TLR5
Column: 13018_2021_2280_MOESM1_ESM.docx-0-Gene
Caption: The design and synthesis of the primers and the qRT-PCR procedure were described previously [**1**]  Additional file 1. Sequences of primers used for qRT-PCR

Paper: PMC7877113
